Gene lists read by software from the paper's tables and supplementary files (Rummagene). Names were converted to human gene symbols, whatever the organism studied; row order is not kept.

Genes (297): MAPK7, GSTP1, STAT1, SLC2A2, NOS3, NR1I3, CCL2, BAX, TRPM7, SERPIND1, IL15, EIF2A, SULT1A1, CYP4F3, PTGS1, SIRT6, H3-4, PYGB, CTNNB1, SIRT1, CHEK2, TOP2A, CAT, ABL1, ERN1, PYGL, SESN2, AHR, GSK3A, CYP4F2, BCL2L2-PABPN1, DIO2, UGT1A8, SLC12A2, PYGM, CYP4B1, APOB, ATP5F1B, SIRT3, FRK, UGT2B15, MMP2, HSPB1, HSPA8, SIRT7, ABL2, GFUS, DRD4, KCNU1, RNASEL, FLT3, RPS6KA5, CXCL10, CASP7, NPY1R, UGT1A9, IL6, PIK3CD, MAOA, PI4KA, STK17B, ODC1, POR, ADIPOQ, SMG1, MAPK15, PLAT, PIK3C2A, TBK1, CYP4A11, TLR2, BAK1, SQLE, PON2, NT5E, TLR4, GPX1, NCOA1, MAPK3, MAPK4, NFE2L2, CYP1A2, SP1, ABCC1, TLR10, NFKBIA, FYN, GSK3B, DUOX2, KDM1B, CHUK, NOX3, CYP2D6, ERN2, MMP3, CYP4X1, CYP4F22, PIK3CB, MMP1, ESR2, BOK, BDNF, SDR42E2, UGT2A1, HCK, EIF4G3, UGT3A2, CYP4A22, BCL2L1, PRKDC, UGT1A3, NOX5, CYP4F12, ATR, YES1, MET, UGT2B4, HAS1, MAPK13, TLR6, TGFA, UGT2B17, BCL2L14, PDX1, UGT8, KDM1A, HMOX1, NOX1, HIBCH, GADD45A, HSD3B2, NR1I2, HAS3, AXL, SIRT5, CASP8, MMP9, VEGFA, UGT2B11, ICAM1, PTGS2, TMPRSS11D, NOS1, ABCC4, PIK3CG, IRS1, UGT2B10, IL1B, PRDX5, IL17A, PIK3C2B, CYP4V2, SIRT2, PIK3C3, ATP2A1, BCHE, CYCS, CDKN1A, MAPK1, HSPA4, FOS, AR, TGM2, FNDC5, TYR, IGFBP3, PIK3CA, HSD3B7, HSD3B1, CXCR4, NOX4, MAPK14, CYP2C9, TNFRSF10B, JUN, CTRL, CDK1, UXS1, CDKN2A, SLC2A9, CYP4F11, SIRT4, CYP1A1, KDR, CYP4Z1, CDK2, EDN1, TRRAP, ALOX15, UGT1A7, HAS2, FAU, SRC, KEAP1, PIK3C2G, PARP1, EIF2AK2, CD38, CXCL8, SDR42E1, BID, UGT1A1, BCL2A1, PON1, CASP9, GPX2, HSPB3, MAPK12, PIM1, AKR1C3, ATP5F1A, MPO, AOX1, NPC1L1, ABCC5, NOS2, SLC2A3, ESR1, ABCA1, TFAM, CYP2C8, PPARA, AKT1, CASP3, DIABLO, UGT1A5, MAOB, PLAU, DUOX1, ATP5F1C, TNF, NSDHL, SLC30A10, NQO1, ARNT, MAPK11, MCL1, CBR4, CYP1B1, ABCB1, UGT1A6, RAF1, JAK2, LEPR, SLC30A1, HSPA1A, IGF1R, MTOR, RB1, FOXM1, UGT2A3, CKB, HIF1A, UGT1A4, TLR1, ALOX5, EGFR, CFTR, SULT1E1, UGT1A10, ABCG2, XBP1, AIFM1, AKR1B1, GSR, BCL2, TOP2B, CYP3A4, ACACA, FGR, NKX3-1, APAF1, HSPB2, UGCG, UGT3A1, XDH, ALOX12, HPGDS, PTK2, MAPK6, SLC2A1, KCNMA1, GLRA1, CYP2E1, KRAS, MAPK8, NAMPT, CYBB, SLC2A4, EEF1A1, CSF2, F3, TNFSF10, CYP19A1, UGT2B7, UGT2B28, TP53
Column: 40203_2022_132_MOESM1_ESM.xlsx-Table_S1-Supplementary_Table_S1_The_list_of_genes_identified_by_STITCH
Caption: Supplementary file1 (XLSX 48 kb)

Genes (98): AKR1B1, PTPRS, PKN1, APEX1, MMP12, TTR, MET, SRC, CA14, MPO, MMP9, MAPT, HSD17B1, TNKS2, PIM1, AURKB, XDH, PTK2, PIK3R1, KDM4E, AKT1, MPG, CAMK2B, PARP1, AKR1C1, CA13, ARG1, ACHE, MMP3, CA2, CA3, CSNK2A1, AKR1A1, SLC22A12, FLT3, ADORA1, GLO1, TYR, DRD4, ESR2, HSD17B2, KDR, EGFR, TERT, PYGL, MMP2, ABCB1, ALK, ADORA2A, F2, CA1, ALOX15, MAOA, ALOX5, SYK, CDK1, AKR1B10, GSK3B, ABCG2, AXL, TNKS, AKR1C3, AKR1C2, IGF1R, NEK2, PIK3CG, ALOX12, DAPK1, CDK2, CXCR1, ABCC1, CA5A, BACE1, CA4, AKR1C4, PLK1, PLA2G1B, CA6, APP, CDK6, CD38, CA7, CYP19A1, CA9, TOP2A, AVPR2, TOP1, MMP13, NOX4, ESRRA, GPR35, AHR, NEK6, CA12, INSR, NUAK1, MYLK, CYP1B1
Column: 40203_2022_132_MOESM1_ESM.xlsx-Table_S2-Unnamed_1
Caption: Supplementary file1 (XLSX 48 kb)

Genes (39): EGFR, ALOX5, CYP1B1, AKR1C3, ABCC1, PIK3CG, PIM1, NOX4, MMP2, GSK3B, ESR2, MET, TOP2A, FLT3, DRD4, PARP1, MMP3, XDH, AHR, IGF1R, MAOA, MMP9, AKT1, PTK2, SRC, CYP19A1, KDR, CDK2, TYR, AKR1B1, CDK1, ABCB1, ALOX15, CD38, ALOX12, ABCG2, PYGL, AXL, MPO
Column: 40203_2022_132_MOESM1_ESM.xlsx-Table_S3-Supplementary_Table_S3_The_list_of_common_39_genes_identified_by_STITCH_and_SwissTargetPrediction
Caption: Supplementary file1 (XLSX 48 kb)

Genes (38): AKR1B1, TOP2A, ALOX15, PTK2, MAOA, CDK2, GSK3B, FLT3, IGF1R, ALOX12, SRC, EGFR, DRD4, PIK3CG, AXL, NOX4, ABCB1, AKT1, AKR1C3, MMP3, KDR, AHR, PARP1, ABCC1, CD38, CYP1B1, MMP2, MMP9, ALOX5, ABCG2, CDK1, TYR, MET, CYP19A1, XDH, PIM1, ESR2, MPO
Column: 40203_2022_132_MOESM1_ESM.xlsx-Table_S4-Unnamed_1
Caption: Supplementary file1 (XLSX 48 kb)

Paper: PMC9477994
